Paper: PMC6172374
Source: Rummagene, which extracts columns of genes from supplementary tables. Genes are given as human symbols even where the study used another organism, and not in the table's order.

Column: mmr-18-05-4499.nxml--Gene_symbol
Caption: 25 hub genes were selected from the PPI network with a degree of ≥10 (**Table III**)  Top 25 hub genes identified in PPI network of DEGsLRRK2PIK3CGCD44VCAM1HGFERBB2IGF1RCDH2CD36CD40SYKCALB2SOCS1MGPADCY2MMP2ITGA4THBS1FGFR4MPP5MYD88LDLRNT5ESH3GL2ALDH7A1
Genes (25): PIK3CG, SH3GL2, MYD88, SYK, ADCY2, ALDH7A1, FGFR4, ERBB2, CD44, ITGA4, HGF, CD40, PALS1, LRRK2, CDH2, NT5E, THBS1, LDLR, MGP, MMP2, CD36, VCAM1, SOCS1, IGF1R, CALB2
